Source: Rummagene, which extracts columns of genes from supplementary tables. Genes are given as human symbols even where the study used another organism, and not in the table's order.

Genes (10): CYP1A1, DRD1, MDM4, CNTNAP2, ARL4C, MYO1G, FRMD4A, FTO, AHRR, TIFAB
Column: dyy091_supplemental_material.docx-6-Gene_region; dyy091_supplemental_material.docx-9-Gene_region; dyy091.nxml--Gene_region
Caption: = 312. Details of sample handling and DNA methylation profiling are outlined in the **Supplementary Material**  Click here for additional data file

Genes (7): CYP1A1, AHRR, ARL4C, TIFAB, FRMD4A, CNTNAP2, MYO1G
Column: dyy091_supplemental_material.docx-7-Gene_region
Caption: = 312. Details of sample handling and DNA methylation profiling are outlined in the **Supplementary Material**  Click here for additional data file

Paper: PMC6124615
